Gene lists read by software from the paper's tables and supplementary files (Rummagene). Names were converted to human gene symbols, whatever the organism studied; row order is not kept.

Genes (10): CPPED1, NAALADL2, VAV3, CLMN, CTNND2, TFB1M, EYA2, PTPRS, SLC39A10, SOX5
Column: AGE-56-0.nxml-TABLE_4-Gene_and_functions

Genes (7): COL6A2, FZD10, CPPED1, ALG9, ANO3, PNRC2, LDB2
Column: AGE-56-0.nxml-TABLE_5-Functions

Genes (94): FOXP2, DCAF1, LRGUK, BCL2L10, CEP85L, ZMIZ1, PLA2G15, HS3ST5, DPYD, MMADHC, ETV1, HYCC2, TBX15, STK17A, SEC61G, ALX4, C14orf132, ABCA13, TRAPPC9, HECW2, ATG7, KBTBD11, DOK6, FHOD3, PCDH11X, FOXJ3, HELT, GAB2, MID1IP1, SLC39A10, SRBD1, KAT6B, ANKRD44, FAM135B, AKR1D1, COL6A2, ARHGEF10, FZD10, LARGE1, GALC, NTNG1, SUGCT, CLRN2, POU2F1, LDB2, NAA30, MYOM2, PRMT3, CADM2, LPIN2, COL3A1, NELL1, VAV3, NTNG2, PDILT, FLRT2, EGFR, QDPR, VGLL2, RTTN, PUF60, CDKL5, RYR2, INVS, APP, LAMA2, GLI3, PCNT, THSD7A, NEK1, JAKMIP1, HMCN1, PPA2, SNX7, ROS1, CNTNAP2, STON2, NARS2, DCX, KIF26B, ADCY1, NRIP1, IVNS1ABP, ELP2, HCLS1, COL6A1, BLVRA, COL5A2, SDR16C5, RIMBP2, HECW1, SLC35F1, COL22A1, COL11A1
Column: AGE-56-0-s002.xlsx-Tables_S8-Unnamed_6

Genes (105): TBL1XR1, RHOB, DOCK3, HTRA1, CMIP, NSD2, PTPRT, LMO1, FAM120A, RLF, ADCY7, ZCCHC24, MAN1A2, PLCE1, HSP90B1, ZNF800, BRAF, FUT9, ACBD3, ZNF609, ATP1B1, ARHGAP40, LACTBL1, WSCD1, PLEKHA1, OAZ2, SCUBE1, CCND1, KCNE2, ATP2B4, TPK1, CTDP1, PTPRS, QTGAL, NME7, UBA6, AMY2A, CPPED1, IGF2BP3, SHISA9, TASL, SOBP, RSPO2, SLC6A2, EIF2AK3, PRDM1, CXXC5, VEGFC, HIC2, FGF4, LETM1, ARHGAP6, ANO3, ALG9, MCF2L, FSTL4, SLC13A5, FGF19, KIAA1549L, LDLRAD4, SORCS2, XKR4, STK38L, RSU1, TMEM178B, CHIC2, WNK2, SETD2, BRINP3, CLTCL1, NOL4, TASP1, GAN, EYA1, TRIP4, ZMAT2, DPP8, EIF4E, TRAIP, CDYL2, HIPK3, KLHL29, SUCLG1, BCAT1, BSN, TARP, SEMA5B, IKZF2, GK2, ALOX15B, POSTN, KIRREL3, MAD1L1, LATS2, MCM4, ID4, FANCF, INTS13, ADCY6, EPHA6, ITPR2, AFDN, PIBF1, COL13A1, GALNT9
Column: AGE-56-0-s002.xlsx-Tables_S9-Unnamed_6

Genes (35): FGF19, PIH1D2, SHISA9, APP, PLCE1, SLC13A5, PUF60, SDHD, MYOM3, ALX4, HMCN1, SRBD1, ZNF609, IL18, PIBF1, HECW1, COL6A2, NELL1, GAB2, LTO1, NTN3, JAKMIP1, LDB2, SRSF10, CNTNAP2, CCND1, BCO2, PLA2G15, FAM135B, PDILT, PNRC2, RYR2, COL6A1, TPK1, WSCD1
Column: AGE-56-0-s002.xlsx-Table_S10-Unnamed_17

Genes (129): MTRF1L, ATOSA, DLG2, FZD10, UBE4B, SPOCK1, SLA, IRX2, AMPH, PRMT1, CACNA2D3, FHOD3, PPARG, STXBP5L, VAV3, NTNG1, EGR4, SLC6A15, PDHX, NHSL1, USP45, ALDH1A2, OCA2, MECOM, C14orf132, NRXN3, IRAG2, IL1RAPL1, PHF20L1, ZYX, TIAM2, PDE10A, ROBO1, CDH18, NKAIN2, NRP1, ACTN2, RBMS3, FNDC3A, SLC6A5, ADGRD1, BBOX1, ATP6V1H, HYCC2, SCN9A, HDAC2, CCND2, FBXO5, EYA2, SMPD3, TMED8, SIDT1, CCT5, VSTM2A, FOXD3, TMEM126A, PRKN, QKI, PIGN, INPP4A, ABRACL, GRM1, ULK1, ARID1B, KIF1B, SVIP, CASZ1, RBBP8, EPHA6, BEND7, ZC3HAV1L, VIP, VIPAS39, RGS20, MSI2, AQP9, SLCO1A2, FBRSL1, SHARPIN, PRMT3, IQSEC1, PNISR, GJA1, LHFPL1, SOX5, CLMN, PACRG, NDRG1, TOX3, SLC17A6, FANCF, HDAC4, TEAD4, RAP2A, NAV2, SHANK2, HERC1, NR4A3, SYTL2, RIMS1, TSPAN18, NCOA3, GGACT, LDB2, ZMYND8, MGAT4A, NRDE2, MPHOSPH6, COG6, COL6A2, CALM1, PPP3CA, SULF2, RCSD1, LRRC1, ITGBL1, PRRG1, DISP3, TFB1M, ROBO2, SCN3A, DNAH7, MYCT1, SLC39A10, ITGA6, CCN4, NRXN1, ANO3, PICALM
Column: AGE-56-0-s002.xlsx-Tables_S14-Unnamed_6

Paper: PMC12046372
